Paper: PMC5859484
Source: Rummagene, which extracts columns of genes from supplementary tables. Genes are given as human symbols even where the study used another organism, and not in the table's order.

Column: 12881_2018_555_MOESM4_ESM.xlsx-Additional_File_4-Unnamed_2
Caption: In addition to the pathogenic or likely pathogenic variants described above, in 7**4**  Details of rare homozygous variants discovered in 74% (39/53) of the ROH cases that has variants relevant or potentially relevant to the phenotype of the patient. (XLSX 32 kb)
Genes (93): BIRC6, PIWIL4, LRP1B, DGKH, EFCAB13, AGAP3, HIPK1, SLC25A15, NCKIPSD, SPIRE2, TBCK, JMJD7-PLA2G4B, MRPL3, POLG2, NDUFV2, PCCB, SHROOM1, FOXJ1, VDR, MYH10, ULK3, AMIGO3, LAMB3, SLC4A5, MYO18A, KHDRBS2, PARD3B, NAPB, TYR, BIRC7, CHRND, MEGF11, TMEM240, ERCC2, SETD2, HERC2, DOP1A, PCDHA8, GLYCTK, INO80, PCDHA4, DMP1, FCRL6, MYO18B, AKAP13, ROBO3, TNRC18, HNF1B, GRM7, WFDC1, CNKSR1, WFS1, PLA2G6, RASSF5, KYAT3, ZNF778, MICAL3, HSPG2, MDN1, NBPF9, TPP1, ABCA13, NEUROG2, BMPER, BAIAP3, MOCS1, KCNAB2, GCOM1, NPL, DHX37, ZC3H13, UNC13C, ANP32E, USH2A, DENND2B, RELN, LOXHD1, PCLO, DNAH9, KRT5, CSNK2A1, MTMR12, VSX1, ZNF276, TSPOAP1, GJB2, DPP8, DNAAF2, ALS2CL, UBL7, MAP4, CFAP91, LRSAM1
